Paper: PMC5960555
Source: Rummagene, which extracts columns of genes from supplementary tables. Genes are given as human symbols even where the study used another organism, and not in the table's order.

Column: OMCL2018-2984730.nxml--Genes
Caption: including key factors of DNA repair mechanism such as TP53, ATM, WRN, and POLB (**Table 1**)  Summary of DNA repair-associated genes with significant genomic variants in longevityATMItalianATRIPEGFRrs2293347rs3807362rs884225ERCC2EXO1rs735943rs4149965HSPA1ADanishG190CHSPA1BChinese (Uighur in Xinjiang)HSPA1LMLH1rs13320360POLBRAD23BRAD52SIRT1rs4746720rs7896005rs12778366TP53Italian (Central)rs9616906WRNXRCC5
Genes (16): ATRIP, HSPA1A, EGFR, RAD23B, HSPA1L, EXO1, POLB, SIRT1, HSPA1B, WRN, TP53, MLH1, RAD52, ERCC2, XRCC5, ATM
